Paper: PMC6086486
Gene lists read by software from the paper's tables and supplementary files (Rummagene). Names were converted to human gene symbols, whatever the organism studied; row order is not kept.

Column: v1.xml-Table_3-Disease_Phenotype
Genes (34): AARS1, ATL1, DNAJB2, DNMT1, DYNC1H1, FGD4, FIG4, GAN, GJB1, GNB4, HINT1, HSPB1, HSPB3, HSPB8, INF2, KARS1, KIF1B, LMNA, LRSAM1, MFN2, MPZ, MTMR2, MYH14, NDRG1, NEFL, NGF, PDK3, PMP22, PRPS1, RAB7A, SBF2, SLC5A7, TRPV4, YARS1

Column: v1.xml-Table_4-Gene_name
Genes (5): SCN10A, SCN11A, SCN9A, TRPA1, TRPV1
